Paper: PMC11851744
Source: Rummagene, which extracts columns of genes from supplementary tables. Genes are given as human symbols even where the study used another organism, and not in the table's order.

Column: sj-docx-1-tah-10.1177_20406207251321721.docx-0-Gene
Genes (15): BIRC3 TET2 PLCG2 TSC2 KMT2D PIM1 KMT2C FYN XPO1 EP300 CD79B GNA13 FLT3 B2M CARD11

Column: sj-docx-1-tah-10.1177_20406207251321721.docx-1-Gene
Genes (21): MYD88 KMT2C SYK GNA13 PLCG2 KMT2A XPO1 CREBBP FLT3 EP300 IDH2 KMT2D TET2 B2M BTG1 FYN CARD11 STAT5B TSC2 SPEN CD79B
